Gene lists read by software from the paper's tables and supplementary files (Rummagene). Names were converted to human gene symbols, whatever the organism studied; row order is not kept.

Genes (1828): AAK1, ABCA13, ABCA4, ABCA8, ABCB1, ABCB6, ABCC3, ABCG1, ABHD15, ABHD18, ABHD6, ABR, ABTB1, ABTB2, ABTB3, ACACA, ACOT11, ACOT7, ACOX2, ACOX3, ACOXL, ACSBG1, ACTMAP, ACTN1, ACTN4, ACY3, ADA2, ADAM28, ADAMTS2, ADAMTS3, ADAMTSL4, ADAR, ADCY7, ADCY9, ADD3, ADGRA2, ADGRD1, ADGRE3, ADGRG7, ADGRV1, ADORA2A, AFF1, AFF3, AGAP1, AGAP2, AGAP3, AGER, AGO2, AGRN, AGTR1, AHCYL2, AHDC1, AHNAK, AHNAK2, AIM2, AIRE, AJUBA, AKAP1, AKAP13, ALDH1A3, ALDH3A1, ALDH3B1, ALDH7A1, ALOX5AP, ALPK2, ALPL, AMMECR1L, AMOTL1, AMOTL2, AMPD3, ANAPC7, ANK2, ANKMY1, ANKRD11, ANKRD33B, ANKRD37, ANKRD44, ANKRD50, ANKRD9, ANKS1A, ANO10, ANO2, ANO4, ANO6, ANO8, ANXA13, AOPEP, AP1M2, AP2A1, AP3S2, APBB1IP, APCDD1, APMAP, APOBEC3A, APOL3, APPL2, ARAP1, ARC, ARHGAP12, ARHGAP15, ARHGAP22, ARHGAP23, ARHGAP25, ARHGAP26, ARHGAP45, ARHGAP9, ARHGDIB, ARHGEF10, ARHGEF12, ARHGEF15, ARHGEF17, ARHGEF2, ARHGEF25, ARHGEF3, ARID1A, ARID1B, ARID3A, ARID5B, ARL10, ARL15, ARL16, ARL5C, ARL9, ARMC2, ARMC9, ARNT, ARRB2, ASAH1, ASB2, ASPH, ASPSCR1, ASXL2, ATF7IP, ATG16L2, ATG7, ATOH8, ATOX1, ATP11A, ATP2A3, ATP2B2, ATP5MC2, ATP6V0A4, ATP8B4, ATPAF2, ATXN1, ATXN7, ATXN7L1, AUH, AUTS2, AVEN, AXIN1, AXIN2, B2M, B3GAT1, B3GNT7, B4GALNT3, B4GALT4, B9D1, BABAM2, BAHCC1, BAIAP2, BANK1, BBS2, BCAR1, BCAS3, BCL11B, BCL2L10, BCL2L14, BCL9L, BDH1, BDKRB1, BEND3, BFSP1, BHLHE40, BHLHE41, BICRAL, BID, BIK, BLOC1S1, BMERB1, BMF, BMP7, BOC, BOK, BOP1, BORCS5, BRD3, BRD4, BRI3, BRINP2, BST2, BTBD10, BTBD19, BTBD6, BTLA, C10orf71, C11orf21, C11orf52, C16orf54, C17orf75, C1QTNF1, C1QTNF7, C1R, C1S, C1orf21, C1orf52, C2, C4BPA, C5AR2, C8orf58, CA6, CABCOCO1, CABLES1, CACHD1, CACNA1C, CACNA2D1, CACNA2D3, CACNB4, CALD1, CALHM1, CALHM3, CALM2, CALML4, CAMK1D, CAMK2D, CAMKK1, CAMP, CAP2, CAPN3, CAPZB, CARD14, CARMIL2, CASP10, CASP8, CASQ1, CASZ1, CAV3, CAVIN2, CAVIN3, CBFA2T3, CBLC, CBX5, CBX7, CCDC106, CCDC136, CCDC28B, CCDC42, CCDC50, CCDC57, CCDC80, CCDC88B, CCDC88C, CCDC9, CCDC92, CCHCR1, CCL24, CCL25, CCL27, CCL3, CCM2, CCN1, CCN2, CCN4, CCND1, CCNJL, CCR5, CCR6, CD101, CD22, CD247, CD28, CD2BP2, CD300LB, CD300LD, CD37, CD48, CD53, CD58, CD6, CD79B, CD82, CD9, CDC14A, CDC42BPB, CDC42EP2, CDC42EP4, CDCP1, CDCP2, CDH1, CDH11, CDH13, CDH17, CDH22, CDH23, CDH3, CDK19, CDK6, CDKN1A, CDRT4, CEBPE, CELF2, CENPB, CEP135, CEP41, CEP85, CERS6, CES1, CFAP45, CFAP73, CFAP77, CFLAR, CGN, CGNL1, CHRD, CHRNA4, CHST1, CHST11, CHST3, CHSY1, CIAO2B, CIBAR2, CIITA, CILK1, CIMIP2B, CIMIP4, CIPC, CIT, CITED4, CKB, CLCN7, CLDN15, CLDN20, CLDN4, CLDN9, CLEC16A, CLEC2D, CLEC3A, CLIC3, CLMN, CLNK, CLOCK, CLTB, CMIP, CMKLR1, CMSS1, CMYA5, CNBD2, CNDP2, CNGA4, CNN3, CNNM4, CNOT12, CNR2, CNTN4, COBL, COG7, COL12A1, COL13A1, COL18A1, COL23A1, COL24A1, COL26A1, COL2A1, COL4A3, COL5A1, COL9A2, COMT, CORO1A, CORO2B, COX7A1, CPA3, CPEB1, CPEB2, CPLX3, CPM, CPNE1, CPT1C, CPVL, CREB3L1, CRIM1, CRTAC1, CRTAM, CRY2, CRYL1, CS, CSF2, CSF3, CSGALNACT2, CSPG4, CSRNP3, CST7, CSTPP1, CTBP1, CTBP2, CTDSP1, CTSZ, CTTN, CTU1, CUEDC1, CUL9, CUX1, CUX2, CX3CL1, CXCR1, CXCR2, CYB5R3, CYBC1, CYFIP2, CYLD, CYP27C1, CYP2S1, CYP3A4, CYRIA, CYSTM1, CYTH1, CYTH4, CYTIP, DAAM1, DAB2IP, DAP, DAPK2, DAPK3, DCAF17, DCAF8, DCBLD1, DCDC1, DCK, DCN, DCT, DCTN1, DCTN2, DDAH2, DDR1, DEDD2, DEF6, DEGS2, DENND1C, DENND2D, DENND3, DGKD, DGKI, DHRS3, DIP2B, DISP1, DIXDC1, DLGAP4, DLK2, DMBT1, DMPK, DNAAF5, DNAH11, DNAJC17, DNASE2, DNHD1, DNM3, DNMT3A, DNTT, DOCK1, DOCK2, DOCK4, DOCK9, DOP1B, DPEP2, DPF3, DRC4, DRC8, DRGX, DTNA, DTX3, DUSP1, DUSP10, DUSP29, DYNC2I2, DZIP3, E2F6, EAF1, EBF1, ECE1, ECHDC1, ECHDC2, EDARADD, EDC3, EDEM1, EDN1, EDNRA, EEIG1, EFHB, EFHD2, EFNB2, EFS, EGLN3, EHBP1L1, EHD1, EHD4, EHMT2, EIF2AK4, EIF3G, EIF4G1, ELAPOR2, ELF3, ELK3, ELL, ELMO1, ELMOD3, ELN, ELOVL5, ELOVL7, ELSPBP1, EML6, EMP2, EMX1, ENPEP, ENTPD6, EP400, EPAS1, EPB41L5, EPHA1, EPHA2, EPHB1, EPHX2, EPSTI1, ERBB3, ERC1, ERCC4, ERF, ERG, ERGIC1, ERP27, ERRFI1, ESRRA, ESYT2, ETS1, ETS2, ETV5, EVA1A, EVC2, EVL, EXD3, EXPH5, EXT1, EXT2, FAAP20, FABP5, FAM107A, FAM107B, FAM114A1, FAM117A, FAM131A, FAM162A, FAM167A, FAM174A, FAM174B, FAM178B, FAM180A, FAM20C, FAM219A, FAM222A, FAM228A, FAM53A, FAM53B, FAM78A, FAP, FASTK, FBLN2, FBN1, FBRSL1, FBXL18, FBXO21, FBXO36, FBXO38, FBXW7, FCAMR, FCGRT, FCHO1, FCMR, FCRL1, FCRLB, FDFT1, FERMT3, FFAR2, FFAR4, FGD2, FGD6, FGF21, FGFR1, FHAD1, FHL2, FHOD3, FKBP2, FLACC1, FLI1, FLNB, FMNL1, FMNL2, FNBP1, FNDC3B, FNDC4, FOLR1, FOXI2, FOXK1, FOXL2NB, FOXN3, FOXP1, FOXP2, FOXP4, FPR3, FRK, FRMD4A, FRMD5, FRMD8, FRY, FSCN2, FSTL3, FSTL4, FTO, FURIN, FXYD1, FYN, GAB1, GABARAP, GABBR1, GALE, GALNT15, GALNT18, GALP, GAREM1, GARNL3, GAS2L1, GAS2L2, GATA2, GATA3, GATAD2B, GBE1, GBP4, GCNT2, GCSAML, GDF5, GEM, GFI1, GFOD1, GFRA2, GFUS, GGT1, GIMAP7, GIPC1, GJB2, GJB6, GJB7, GJC2, GLI2, GLI3, GLIPR2, GLUD1, GMDS, GNAI2, GNAQ, GNG4, GNG7, GNRH2, GOLIM4, GP1BB, GPATCH2, GPER1, GPHA2, GPNMB, GPR156, GPR160, GPR65, GPR85, GPSM1, GPSM3, GPT, GRAMD1B, GRAMD2B, GRB10, GREB1, GRHL3, GRID1, GRIK4, GRK5, GRM3, GSN, GSR, GSTCD, GUCY2D, GYG1, GZMA, H2AC21, H3C6, HABP4, HAS1, HAVCR2, HDAC4, HDLBP, HEBP1, HECW1, HECW2, HELZ, HELZ2, HERC3, HEXIM1, HEYL, HHAT, HIF1A, HIP1, HIPK1, HIVEP2, HIVEP3, HK1, HK2, HK3, HLA-DMA, HLA-DMB, HLA-DPA1, HLA-DPB1, HLA-E, HLCS, HLF, HMCES, HNF1B, HNRNPF, HOATZ, HORMAD2, HOXA10, HOXA13, HOXA3, HOXA4, HOXC4, HOXD3, HPF1, HRCT1, HRH1, HS3ST3B1, HSD17B13, HSD17B2, HSD3B7, HSPA12A, HSPB2, HSPB3, HTR3A, HTR7, HTRA1, HUNK, HYAL1, ICAM2, ICAM3, IFFO1, IFFO2, IFI27, IFNGR1, IFT140, IFT38, IGF1, IGF2BP1, IGF2BP2, IGF2R, IGFBP4, IGLL1, IKZF2, IL10RA, IL11RA, IL12RB1, IL17RA, IL17RE, IL18BP, IL1A, IL1B, IL1RN, IL22RA1, IL22RA2, IL2RA, IL36A, IMPDH1, INAVA, INF2, INHBA, INPP5A, INPP5D, INPP5J, INPP5K, INSR, INTS6, INTU, IP6K2, IPCEF1, IQCN, IQSEC1, IRAK2, IREB2, IRF1, IRF2, IRF2BPL, IRF5, IRS2, ITGA2B, ITGA5, ITGA6, ITGAL, ITGAM, ITGB2, ITGB3, ITIH4, ITPKB, ITPR2, ITPRIPL2, JAK3, JAML, JARID2, JDP2, JMJD1C, JOSD1, JPH2, KANK2, KCNAB2, KCNAB3, KCNB1, KCND3, KCNE4, KCNK12, KCNK2, KCNMA1, KCNN3, KCNN4, KCNQ4, KCP, KCTD12, KCTD16, KCTD5, KCTD7, KDM2B, KDM4B, KEL, KIAA0513, KIAA0930, KIAA1217, KIAA1549, KIF13A, KIF13B, KIF1B, KIF25, KIRREL1, KIRREL3, KL, KLF11, KLF13, KLHDC8B, KLHL21, KLHL33, KLHL6, KLK1, KLK11, KRT15, KRT32, KRT6A, KRT7, KRT71, KRT75, KRT80, KSR1, LACTB, LAIR1, LAMA3, LAMA4, LAMC2, LAMP3, LAPTM5, LARGE2, LARP1, LARP4B, LASP1, LCP1, LCP2, LDB3, LDLRAD3, LDLRAD4, LDLRAP1, LENG8, LGALS12, LGALS3, LGALS8, LGALS9, LGALS9C, LHFPL2, LHPP, LIMCH1, LIMD1, LIMK1, LINGO3, LIPN, LMNA, LMNB2, LMNTD1, LMO2, LMO4, LMTK1, LMTK2, LMX1B, LNX1, LOC728392, LOXL1, LOXL4, LPCAT1, LPIN1, LPO, LRBA, LRCH1, LRFN1, LRG1, LRIG1, LRP4, LRP5, LRP8, LRRC25, LRRC32, LRRC61, LRRC73, LRRC8C, LRRN4CL, LSM4, LSP1, LTBP1, LTBP2, LTBP3, LTBP4, LUZP1, LYPD6B, LYRM4, LYSET, LZTS2, MAB21L3, MACF1, MAD1L1, MAEA, MAFF, MAFG, MAFK, MAGI3, MAML2, MAML3, MAMSTR, MAN1C1, MAP1B, MAP1LC3B2, MAP2K2, MAP3K11, MAP3K20, MAP3K5, MAP3K6, MAP3K7CL, MAP4K1, MAP4K4, MAP7, MAPK7, MAPKAP1, MAPKBP1, MAPRE3, MARCO, MAST3, MATN4, MBD3, MBNL2, MBOAT1, MBP, MCEMP1, MCF2L, MCPH1, MCU, MCUR1, ME3, MED1, MED13L, MED24, MED26, MED29, MEF2A, MEF2D, MEFV, MEGF11, MEOX1, MEST, MFAP2, MFAP4, MFHAS1, MFN2, MGAT1, MGAT4A, MGAT5, MGAT5B, MGMT, MGRN1, MICAL1, MICAL2, MIGA1, MINDY1, MITF, MKLN1, MLEC, MLLT1, MMP14, MMP15, MOB3A, MON1A, MORN1, MPEG1, MPL, MPP4, MPRIP, MPZL3, MRPL14, MRPL58, MS4A7, MSI2, MSRB3, MTA1, MTA3, MTCL2, MTFR1L, MTHFD1L, MTHFD2, MTHFR, MTMR11, MTMR12, MTMR7, MTSS1, MXRA7, MYADM, MYCBP2, MYH9, MYLK, MYO10, MYO1F, MYO1G, MYOF, MYT1L, NACA, NADK, NAGK, NAPA, NAT10, NAV1, NBEAL2, NCF2, NCF4, NCKAP1L, NCKAP5, NCOR2, NCS1, NDRG1, NDST1, NDUFS2, NEDD9, NEK6, NEURL3, NF1, NFASC, NFATC1, NFE2L1, NFIA, NFIC, NFIX, NFKBIE, NHERF1, NHSL1, NIBAN1, NIBAN2, NIN, NINJ2, NLK, NLRC3, NLRP3, NLRP7, NMT1, NNMT, NOCT, NOD2, NOLC1, NOP58, NOTCH1, NPEPPS, NPHP4, NPR3, NPTN, NR1D1, NR2F6, NR3C1, NR4A3, NRG2, NRN1L, NRP2, NSG1, NSL1, NSMCE1, NSUN7, NT5C3A, NT5DC1, NT5DC2, NT5E, NTNG2, NTRK1, NUAK1, NUMA1, NUP153, NUP62, NUPR1, NUTF2, NXF1, NXN, OAT, OAZ2, ODAD4, OGFOD3, OLFML3, OLR1, OR7G3, OR8B12, ORMDL3, OSBPL10, OSBPL5, OSM, OTOF, OVCH1, P2RY14, P2RY6, P4HA2, PADI2, PALLD, PAOX, PAQR6, PAQR7, PARD3B, PARN, PARP1, PAX1, PBX1, PBXIP1, PCDH7, PCGF2, PCOLCE, PDCD1LG2, PDE6A, PDIA5, PDK2, PDK4, PDLIM2, PDLIM3, PDLIM4, PDS5B, PDZD2, PEBP4, PER2, PFDN1, PFKFB4, PFN2, PGD, PGLYRP4, PHACTR1, PHACTR2, PHAF1, PHC2, PHF12, PHKG1, PHLDA3, PHLDB1, PHLDB2, PHPT1, PHYHD1, PHYHIP, PI3, PIEZO1, PIH1D1, PIK3CD, PIK3CG, PIK3R1, PIK3R6, PIKFYVE, PILRB, PIP5K1C, PISD, PITPNA, PITPNC1, PITPNM2, PKIG, PKN1, PKNOX2, PLAC8, PLAC9, PLCB2, PLCB3, PLCD3, PLCD4, PLCH1, PLD4, PLD6, PLEC, PLEK2, PLEKHA4, PLEKHA6, PLEKHA7, PLEKHG1, PLEKHG5, PLEKHG7, PLEKHH3, PLGRKT, PLN, PLSCR4, PLXNA1, PLXNA2, PLXNB2, PLXND1, PMEPA1, PNKP, PNPLA1, PNPLA7, PODNL1, POLE, POMGNT1, POP7, POU2F2, PPAN-P2RY11, PPARD, PPCDC, PPDPF, PPFIA1, PPFIA3, PPFIBP2, PPIL1, PPM1F, PPM1H, PPP1R12C, PPP1R14A, PPP1R18, PPP1R1B, PPP1R7, PPP2R1B, PPP2R3A, PPP6R1, PPT2, PRAG1, PRDM15, PRDM16, PRDM8, PRELP, PRG2, PRICKLE1, PRICKLE2, PRKAG2, PRKAR1B, PRKCA, PRKCB, PRKCE, PRKCZ, PRKN, PRKRIP1, PRLR, PRR5, PRR5L, PRRT3, PRSS36, PRSS8, PSD4, PSMB8, PSORS1C1, PSTPIP1, PTGFRN, PTK6, PTMS, PTP4A3, PTPN14, PTPN21, PTPN22, PTPN23, PTPN6, PTPN7, PTPRE, PTPRF, PTPRJ, PTPRS, PTPRU, PVR, PWWP2B, PXDC1, PXDN, PXN, QSOX2, QTGAL, R3HDM4, RAB11FIP3, RAB11FIP4, RAB17, RAB19, RAB22A, RAB27A, RAB30, RAB34, RAB35, RAB37, RAB7A, RAC1, RACK1, RAD51B, RAI14, RALGDS, RALY, RAP1GAP2, RAPGEF1, RAPGEF5, RARA, RARG, RARRES2, RASA3, RASAL2, RASAL3, RASGRF1, RASSF1, RASSF2, RASSF5, RAVER1, RBFOX1, RBM20, RBM33, RBP1, RBP7, RCCD1, RCSD1, RDH5, RECQL5, RELT, RERE, RETREG1, RFFL, RFT1, RFTN1, RFX1, RFX2, RFX8, RGCC, RGL1, RGMA, RGMB, RGS10, RGS12, RGS14, RGS6, RHBDF1, RHBDF2, RHBDL2, RHOB, RHOF, RHOH, RILP, RIN2, RIN3, RIPOR2, RNASE3, RNASET2, RND3, RNF121, RNF166, RNF19A, RNF220, RNLS, ROPN1L, RPA2, RPH3AL, RPS6KA2, RPTOR, RRBP1, RREB1, RTEL1, RTKN, RTN3, RTN4RL1, RTP4, RUNX2, RUSC1, RXRA, RYBP, RYK, S100A10, S100A12, S100A13, S100A2, S100A3, S100A5, S100A7A, S100A8, S100A9, SACK1A, SALL4, SAP30BP, SASH1, SBNO2, SCARF1, SCARF2, SCHIP1, SCML4, SCN2B, SCN4B, SCNM1, SCOC, SDC4, SDE2, SDK1, SDK2, SEC14L1, SEC22C, SECTM1, SELENBP1, SELENOW, SEMA3B, SEMA3F, SEMA4B, SEMA6B, SERGEF, SERINC5, SERPINB1, SERPINB7, SERPINE1, SERPINH1, SFSWAP, SGCA, SGK1, SGPL1, SGPP2, SH2B2, SH2D2A, SH2D3C, SH2D6, SH3BP2, SH3BP4, SH3BP5, SH3PXD2A, SH3PXD2B, SH3RF1, SH3RF3, SHANK2, SHANK3, SHD, SHFL, SIAH3, SIGLEC15, SIK3, SINHCAF, SIPA1L1, SIRPA, SIRPB1, SIRPB2, SIX5, SKAP1, SKI, SLA, SLA2, SLAMF1, SLAMF6, SLC10A6, SLC12A7, SLC15A2, SLC16A4, SLC16A5, SLC18A1, SLC1A2, SLC20A2, SLC22A1, SLC22A3, SLC22A4, SLC22A5, SLC22A8, SLC25A20, SLC29A1, SLC2A5, SLC35E4, SLC35F6, SLC38A10, SLC38A7, SLC39A11, SLC39A14, SLC39A2, SLC41A1, SLC41A3, SLC43A2, SLC43A3, SLC44A2, SLC4A4, SLC4A7, SLC51A, SLC5A10, SLC61A1, SLC67A1, SLC6A17, SLC6A6, SLC7A8, SLC9A1, SLC9A9, SLCO4A1, SLITRK6, SLURP1, SLX4, SLX9, SMAD3, SMAD6, SMAD7, SMARCB1, SMARCD3, SMC6, SMCO4, SMG6, SMOC2, SMTNL2, SMURF1, SNED1, SNX10, SNX20, SNX29, SNX32, SNX33, SNX8, SOAT2, SOD3, SORBS2, SORCS2, SOX6, SOX7, SP140L, SPATA16, SPATA31G1, SPATA33, SPATC1, SPATS2L, SPECC1, SPEN, SPHK2, SPI1, SPMAP2, SPN, SPON2, SPRED2, SPRR2F, SPRTN, SPRYD3, SPTBN1, SPTBN2, SQOR, SRGAP1, SRGAP3, SRGN, SRRM3, SSBP3, SSH1, SSTR3, ST3GAL1, ST3GAL2, ST3GAL6, ST6GALNAC1, ST7, ST8SIA1, STAB1, STBD1, STEAP2, STING1, STK16, STK17B, STK24, STK35, STK40, STOX2, STRA6, STRIP1, STX1A, STYXL1, SUCLG1, SUCLG2, SUFU, SUGP2, SUN1, SUSD2, SYK, SYN2, SYN3, SYNE1, SYNE3, SYNGAP1, SYNGR1, SYNJ2, SYNPO, SYT12, SYTL1, SYTL3, SZRD1, TACC2, TADA2B, TADA3, TAGLN, TAOK3, TAP1, TBC1D1, TBC1D10A, TBC1D10C, TBC1D14, TBC1D16, TBC1D20, TBC1D24, TBCD, TBX4, TBX5, TCEA2, TCEA3, TCERG1L, TCF7L2, TCIRG1, TCN1, TCP11L2, TEDC1, TEF, TEKTL1, TENM2, TEX26, TFDP1, TG, TGFB1, TGFB1I1, TGFB3, TGFBI, TGFBR3, TGM5, TGM6, THADA, THBS1, THBS2, THEM4, THOC6, THRA, TIMP2, TJAP1, TK2, TLCD3A, TLE3, TLK1, TLNRD1, TMC1, TMC6, TMC8, TMEM120A, TMEM181, TMEM212, TMEM245, TMEM250, TMEM79, TMEM8B, TMEM9, TMEM92, TMEM95, TMPRSS4, TMT1A, TNFRSF10D, TNFRSF8, TNFSF12, TNFSF14, TNFSF8, TNIK, TNIP3, TNRC6B, TNRC6C, TNS1, TNS2, TNS3, TNXB, TOGARAM2, TOM1, TOM1L2, TOP1MT, TP53I11, TP53RK, TP73, TPCN1, TPD52L2, TPM1, TPM4, TPST2, TRAF3IP2, TRAF3IP3, TRAF5, TRAK1, TRAM2, TRANK1, TREM1, TREM2, TREML2, TRIB1, TRIM10, TRIM13, TRIM15, TRIM2, TRIM26, TRIM27, TRIM35, TRIM40, TRIM44, TRIM65, TRIO, TRIP10, TRMT61A, TROAP, TRPC1, TRPC4AP, TRPM3, TRPV6, TSNARE1, TSPAN14, TSPAN2, TSPAN4, TSPAN9, TSPO2, TSPOAP1, TSSK1B, TTC22, TTC38, TTC7A, TTC7B, TTYH3, TUBGCP2, TUFT1, TULP4, TXNDC11, UBAC2, UBE2E3, UBE2O, UBE4B, UBR4, UBR5, UBXN11, UCN, UHRF1, ULK2, UNC5B, UPF2, UQCRC1, UROC1, USP4, USP43, USP46, UTRN, UTS2B, UTS2R, VAC14, VAMP8, VANGL1, VARS1, VARS2, VASH2, VASN, VCL, VENTX, VGLL4, VOPP1, VPS13D, VPS53, VRK2, VSNL1, VTI1A, VWA1, VWA3B, VWCE, WARS1, WBP1L, WDFY4, WDR64, WIPF1, WNT10A, WNT5A, WNT5B, WT1, WWC2, WWOX, WWTR1, XAF1, XDH, XKR8, XPO6, XRCC3, XRN1, YEATS2, YPEL2, ZBP1, ZBTB16, ZBTB17, ZBTB18, ZBTB2, ZBTB22, ZBTB47, ZC3H12A, ZC3H3, ZCCHC14, ZCCHC3, ZDHHC1, ZDHHC14, ZEB2, ZFAND3, ZFHX3, ZFP36L1, ZFP69, ZFPM1, ZFTRAF1, ZFYVE21, ZMIZ1, ZNF106, ZNF205, ZNF219, ZNF239, ZNF366, ZNF385A, ZNF487, ZNF513, ZNF532, ZNF547, ZNF605, ZNF608, ZNF609, ZNF662, ZNF668, ZNF704, ZNF710, ZNF718, ZNF790, ZNF844, ZNFX1, ZNRF1, ZSWIM1, ZSWIM7
Column: 13148_2018_541_MOESM1_ESM.xlsx-Sheet1-gene
Caption: and adjacent normal skin tissues from 24 patients belonging to Eastern Indian population (Table **1**)  List of total 4133 DMPs identified in the study. (XLSX 706 kb)

Genes (167): ACOT11, ADAMTSL4, ADGRE3, ALOX5AP, ARHGAP45, BAIAP2, BCAR1, BEND3, C1QTNF1, C1orf52, C5AR2, CARD14, CBLC, CCDC106, CCDC28B, CCDC9, CCL25, CD101, CD22, CD37, CD53, CDCP2, CFB, CIITA, CITED4, CLEC3A, CNR2, CPT1C, CSF2, CTSZ, CX3CL1, CYBC1, CYLD, CYTH1, DAPK3, DDR1, DENND1C, DENND2D, DMPK, DNASE2, DPEP2, EIF3G, ELSPBP1, EMP2, ETS1, FAAP20, FAM78A, FBXW7, FCGRT, FFAR2, FGF21, FSCN2, FXYD1, FYN, GAB1, GALE, GALP, GARNL3, GBP4, GJB2, GJB6, GSN, HAS1, HELZ2, HEYL, ICAM3, IL12RB1, IL22RA1, IL4I1, IQCN, KAZN, KCNN3, KLK1, KLK11, LAIR1, LAMA4, LAPTM5, LINGO3, LMO4, LTBP1, MAB21L3, MAFG, MAMSTR, MAP3K6, MATN4, MCEMP1, MFAP2, MFN2, MICAL1, MTFR1L, MTMR11, MYADM, NADK, NDST1, NOD2, NR3C1, NRN1L, OLFML3, P2RY11, PAQR7, PDIA5, PDLIM4, PHYHD1, PI3, PKN1, PLEKHG5, PLIN5, PODNL1, PPP1R12C, PPP1R18, PRSS57, PSORS1C1, PTGFRN, PTPN22, RALGDS, RASAL3, RASSF2, RAVER1, RBP7, RHBDL2, RNF166, S100A12, S100A13, S100A3, S100A5, S100A8, S100A9, SALL4, SCML4, SCNM1, SCOC, SDC4, SECTM1, SELENBP1, SEMA6B, SEPTIN9, SH2D3C, SHFL, SIRPB1, SIRPB2, SLC13A3, SLC16A4, SLC22A4, SLC2A5, SLC38A7, SLC41A3, SLC44A2, SNX20, SPMAP2, SPRR2F, SYNPO, SYTL1, TEKTL1, TEX26, TGM5, TIMM13, TMC6, TNFSF14, TNXB, TPM4, TRAF3IP2, TXNDC11, VARS2, ZBP1, ZCCHC14, ZNF790, ZNF844
Column: 13148_2018_541_MOESM3_ESM.xlsx-Sheet1-Gene_Name
Caption: DMPs that were overlapped with PSORS regions. A significant proportion (P value 5.1 × 10−**3**)  List of differentially methylated promoters that overlap with PSORS loci. Significantly (hypergeometric test) enriched PSORS loci are presented in bold. (XLSX 29 kb)

Genes (14): CRYL1, HOXB2, KRT6B, MAML2, MAST4, PLD1, PSMB9, RFX2, SAMD9, SDK2, SF3B3, SHROOM3, SPRR2D, SYTL1
Column: 13148_2018_541_MOESM9_ESM.xlsx-Hypergranulosis_Unique-gene
Caption: hypergranulosis, while only 20 DMPs were unique in samples with focal hypergranulosis (Additional file **9**)  List of unique and common differential probes obtained on classification of samples with and without focal hypergranulosis. (XLSX 972 kb)

Paper: PMC6085681 (part 2 of 3)
